Paper: PMC11850192
Gene lists read by software from the paper's tables and supplementary files (Rummagene). Names were converted to human gene symbols, whatever the organism studied; row order is not kept.

Column: mmc1.pdf-0-gene_target
Genes (25): CTNND1, APOB, MMP3, DHCR24, SLPI, CES1, ABCG5, SCARB1, ANXA1, IL1B, ADAMTS5, NPC2, MMP13, POLB, HMGCR, ABCA1, ABCG8, ADAMTS4, PHB1, ABCG1, SULT1A3, NPC1L1, DYNC2LI1, APOE, ERP29

Column: mmc1.pdf-1-CETP
Genes (32): TP53, PCSK9, HSD17B4, SOAT2, SREBF2, LCAT, ABCC2, ABCA12, STAP1, TUBB1, BCL2, SCP2, CYP27A1, GSK3B, LDLRAP1, MTTP, ABCB4, HIF1A, APOA1, ABCG4, COL1A1, MMP1, SLFN14, CYP7A1, ABCB11, ABCG2, LIPA, APOC2, AKT1, SMIM35, ATP8B1, APOA5

Column: mmc1.pdf-2-XDH
Genes (17): ARTN, INTS2, CA1, EFS, SOAT1, TM7SF2, ANKRD6, ACHE, MAOB, DNAH8, AKT1, ADCY10, ABCC1, MAOA, PLCE1, LDLR, ABCB1
